Paper: PMC10815284
Source: Rummagene, which extracts columns of genes from supplementary tables. Genes are given as human symbols even where the study used another organism, and not in the table's order.

Column: ijms-25-00905.nxml-Table_2-Gene_Symbol
Genes (13): CCND1 CCND3 CDK2 DNMT1 DNMT3B METTL14 METTL3 MMP11 MMP15 MMP16 PCNA SIRT2 SUV39H1
